Paper: PMC2645548
Gene lists read by software from the paper's tables and supplementary files (Rummagene). Names were converted to human gene symbols, whatever the organism studied; row order is not kept.

Column: CN-6-21.nxml--ThermoTRP
Caption: Antagonists for TRPV1, TRPV2, TRPA1, TRPM8, TRPV3 and TRPV4TRPV1TRPV2TRPA1TRPM8TRPV3TRPV4
Genes (6): TRPV1, TRPV3, TRPA1, TRPV2, TRPM8, TRPV4
